Source: Rummagene, which extracts columns of genes from supplementary tables. Genes are given as human symbols even where the study used another organism, and not in the table's order.

Genes (37): BCL2L2, ATRX, APC, ARFRP1, ALK, BRCA2, BCR, ARID1B, BAP1, ARID1A, AR, ABL1, AKT2, ETV5, AKT1, BRAF, ASXL1, ABL2, BCL2, BRCA1, ACVR1B, ATM, ARID2, BLM, BARD1, BCOR, RAF1, AXIN1, ARAF, AKT3, BCORL1, AURKB, AURKA, ATR, AXL, BCL6, BCL2L1
Column: 41467_2018_7341_MOESM5_ESM.xlsx-Data_1-Unnamed_0
Caption: RET genomic alterations were observed in 1.**2**  Supplementary Data 2

Genes (39): RARA, CDK6, CDH1, BRCA1, CEBPA, CCND2, CIC, CHD2, CDK12, CDKN1A, CDKN1B, CBL, CRKL, BRIP1, CHEK1, CBFB, CDKN2B, BCR, BRCA2, CDK4, CDKN2A, CD79A, BTG1, CREBBP, CRLF2, CDK8, BRD4, CCND3, ETV6, CCND1, CHEK2, CHD4, CD274, BTK, CD79B, CARD11, CDKN2C, CDC73, CCNE1
Column: 41467_2018_7341_MOESM5_ESM.xlsx-Data_1-Unnamed_1
Caption: RET genomic alterations were observed in 1.**2**  Supplementary Data 2

Genes (44): BCL2, DAXX, ETV4, DOT1L, CUL3, EPHA3, CTNNA1, EPHB1, ESR1, EPHA7, RET, FANCG, ERBB3, FBXW7, EP300, CTCF, CRLF2, FANCF, FANCA, CTNNB1, ETV1, TENT5C, EGFR, CREBBP, CRKL, EPHA5, ERBB4, ERBB2, FANCD2, FANCE, DNMT3A, EMSY, EZH2, DICER1, FAT1, EWSR1, DDR2, ERG, FANCC, CYLD, FAS, FANCL, ERRFI1, CSF1R
Column: 41467_2018_7341_MOESM5_ESM.xlsx-Data_1-Unnamed_2
Caption: RET genomic alterations were observed in 1.**2**  Supplementary Data 2

Genes (46): FGF6, FOXL2, FLCN, FLT1, GLI1, FGF4, FGF3, FGFR3, BRAF, GATA2, GNA13, GNAQ, GABRA6, GSK3B, FGF19, FGF23, FANCL, FUBP1, FRS2, GNAS, FGF10, GRIN2A, FANCF, FOXP1, GRM3, GATA1, FGF14, GATA6, FLT4, FLT3, GNA11, ADGRA2, ETV6, FANCE, FANCG, KMT2A, ROS1, FH, ETV5, FANCD2, FGFR4, GATA4, FBXW7, FGFR1, GATA3, FGFR2
Column: 41467_2018_7341_MOESM5_ESM.xlsx-Data_1-Unnamed_3
Caption: RET genomic alterations were observed in 1.**2**  Supplementary Data 2

Genes (40): HSP90AA1, IRS2, EGFR, GSK3B, KIT, HRAS, IKZF1, KEL, KDM5A, IKBKE, TMPRSS2, HNF1A, KDM6A, IDH2, FGFR2, FGFR3, INPP4B, IGF2, IRF4, HSD3B1, KDM5C, JUN, JAK2, INHBA, IL7R, IRF2, IGF1R, GNAQ, KDR, KEAP1, KLHL6, GRIN2A, MYC, GNAS, JAK3, JAK1, IDH1, ADGRA2, H3-3A, HGF
Column: 41467_2018_7341_MOESM5_ESM.xlsx-Data_1-Unnamed_4
Caption: RET genomic alterations were observed in 1.**2**  Supplementary Data 2

Genes (39): MRE11, MPL, MYCN, MITF, ETV1, MAP3K1, NKX2-1, NFE2L2, MEF2B, MDM4, MTOR, LRP1B, MDM2, NFKBIA, KRAS, LMO1, MEN1, MAP2K1, LYN, MET, MYB, LZTR1, KMT2A, NF1, MED12, NTRK1, MAGI2, MYCL, NF2, MAP2K4, MUTYH, MYD88, MAP2K2, MSH2, MSH6, MLH1, MYC, NOTCH1, MCL1
Column: 41467_2018_7341_MOESM5_ESM.xlsx-Data_1-Unnamed_5
Caption: RET genomic alterations were observed in 1.**2**  Supplementary Data 2

Genes (44): NPM1, NF2, NOTCH2, NTRK3, NOTCH1, NTRK1, PIK3CG, PIK3C2B, NUP93, PTPN11, PPP2R1A, PBRM1, PIK3R2, PAK3, POLD1, PRKCI, NF1, PDCD1LG2, PRSS8, ETV4, PDK1, NSD1, PAX5, POLE, PDGFRA, PDGFRB, NFKBIA, PTEN, PRKDC, PIK3CA, PIK3CB, KAT6A, PLCG2, PALB2, NKX2-1, PTCH1, PRKN, NTRK2, NOTCH3, PIK3R1, PRDM1, NFE2L2, PMS2, NRAS
Column: 41467_2018_7341_MOESM5_ESM.xlsx-Data_1-Unnamed_6
Caption: RET genomic alterations were observed in 1.**2**  Supplementary Data 2

Genes (42): SDHB, QKI, RUNX1T1, PRKDC, SMAD4, SMAD3, PTCH1, SDHD, RAC1, SDHA, SOX10, SMARCA4, SF3B1, SMARCB1, RUNX1, SPEN, SMAD2, SMO, SPOP, RET, RAD51, RNF43, PTEN, SOX9, RAD50, SOX2, RB1, ROS1, RBM10, PRKAR1A, SLIT2, RANBP2, SOCS1, SETD2, SNCAIP, PDGFRA, RICTOR, RAF1, RPTOR, RARA, PTPN11, SDHC
Column: 41467_2018_7341_MOESM5_ESM.xlsx-Data_1-Unnamed_7
Caption: RET genomic alterations were observed in 1.**2**  Supplementary Data 2

Genes (33): SPTA1, CCN6, TNFAIP3, TOP2A, SUFU, TSC2, SYK, RET, ZNF703, TAF1, TET2, XPO1, ZNF217, VHL, TOP1, TMPRSS2, TNFRSF14, SRC, TSHR, TBX3, VEGFA, STAT4, TSC1, TP53, STAG2, STAT3, ZBTB2, TGFBR2, SPOP, STK11, U2AF1, ROS1, WT1
Column: 41467_2018_7341_MOESM5_ESM.xlsx-Data_1-Unnamed_8
Caption: RET genomic alterations were observed in 1.**2**  Supplementary Data 2

Paper: PMC6240119
